Paper: PMC10960821
Source: Rummagene, which extracts columns of genes from supplementary tables. Genes are given as human symbols even where the study used another organism, and not in the table's order.

Column: 41698_2024_574_MOESM2_ESM.pdf-16-Symbol
Genes (36): ATP5MG CAND1 CCDC47 DDX39A DNAJC11 ECPAS EMD FAF2 GCN1 HSD17B12 IPO4 IPO7 NCLN PFKP PPM1F PREB RAB27A RAB5C RPN2 SCAMP3 SEC22B SEC61A1 SERPINH1 SLC25A1 SLC25A11 SLC25A13 SLC2A1 SRPRB STT3A SYTL4 SYTL5 TFRC TIMM23B TUBB2B TUBB4A TUBB6

Column: 41698_2024_574_MOESM2_ESM.pdf-17-SSR4
Genes (35): ACADM ACSL3 AHSA1 ATP5PD ATP6V1A CERS2 CHCHD3 CLN6 CTSB CYB5R3 DHCR7 DYNC1LI1 ENAH ETFB FKBP8 HACD2 HMOX2 IRAK1 LBR LMF2 NAMPT NTPCR OSTC OXA1L PGM3 RAB13 RO60 SCFD1 SCO1 SLC1A5 TIMM8A TIMMDC1 TM9SF3 TPP1 UCK1
